Source: Rummagene, which extracts columns of genes from supplementary tables. Genes are given as human symbols even where the study used another organism, and not in the table's order.

Genes (11): FST NCAM1 CDH2 VEGFA NOG FN1 TCF15 HES1 FGF8 EPHA4 PAX3
Column: v1.xml-Table_1-Abbreviationa

Genes (5): PAX9 GREM1 PAX1 SHH NOG
Column: v1.xml-Table_2-Abbreviationa

Genes (5): MESP2 PAX1 GDF6 UNCX TBX18
Column: v1.xml-Table_3-Abbreviationa

Genes (14): TGFBR2 ACAN CHRD BMPER PAX1 RBPJ DCHS1 PAX9 GDF5 SOX6 SHH SOX9 SOX5 FAT4
Column: v1.xml-Table_4-Unnamed_1

Paper: PMC6800124
